Paper: PMC9153011 (part 1 of 3)
Gene lists read by software from the paper's tables and supplementary files (Rummagene). Names were converted to human gene symbols, whatever the organism studied; row order is not kept.

Column: advancesADV2021005360-suppl1.xlsx-FANC-FDR_0_05_UP_n_710
Caption: Click here for additional data file
Genes (645): ABCC3, ABCC4, ABCG2, ABLIM3, ACHE, ACKR1, ACP1, ACP5, ACSL6, ACTR10, ADD1, ADD2, ADIPOR1, AGBL5, AGO2, AHSP, AIDA, AK1, AKAP19, AKR1C2, AKT1S1, ALAD, ALAS2, ALDH5A1, AMFR, ANK1, ANKH, ANKRD9, ANP32B, ANXA1, ANXA3, AOC1, AP2A1, AP2B1, AP2M1, AP2S1, APOBEC2, AQP1, ARF1, ARG1, ARHGEF12, ARHGEF37, ARL4A, ASCC2, ATG9A, ATOSB, ATP1B2, ATP5F1B, ATP5F1E, ATP5MG, ATP6V0C, ATP6V1D, B4GALNT3, B4GALT3, BABAM1, BAG1, BAG6, BBOF1, BCAM, BCL2L1, BCL2L13, BIRC2, BLOC1S1, BLVRB, BMP2K, BNIP3L, BPGM, BPI, BRD4, BRK1, BSG, BTF3, C1orf116, C9orf40, C9orf78, CA1, CA2, CAMP, CAPN5, CARM1, CCDC124, CCDC91, CCNDBP1, CCNI, CCS, CD151, CDC16, CDC34, CDIPT, CDKL1, CDKN2D, CEACAM6, CEACAM8, CELF3, CETN2, CHID1, CHIT1, CHMP4B, CHPT1, CHST2, CISD2, CIZ1, CLEC12A, CLIC2, CLK3, CLTB, CLU, CMAS, CMBL, CNIH3, CNPPD1, COPS2, COPS3, COX6B1, COX7C, CPEB4, CR1L, CRAT, CREB3L1, CREG1, CRISP3, CSDE1, CTNNAL1, CTSB, CTSE, CUL4A, CYB5A, CYB5R1, CYB5R3, CYSTM1, DAP, DCAF10, DCAF12, DCAF6, DCUN1D1, DDB1, DMTN, DNAJA1, DNAJA4, DNAJB2, DNAJC6, DNM1, DOHH, DPCD, DPM2, DYNLL1, DYRK3, E2F1, E2F2, E2F4, ECSIT, EGFL7, EIF1, EIF1B, EIF2AK1, EIF3J, ELL2, ELOB, ELOF1, EMC3, EMID1, ENDOD1, ENTPD5, EPB41, EPB42, ERFE, ERMAP, ESAM, ESPN, FAH, FAHD1, FAM117A, FAM20A, FAM20B, FAM89B, FAXDC2, FBXO7, FBXO9, FCER1G, FECH, FGFR1OP2, FHL2, FIS1, FKBP1B, FKBP8, FLACC1, FLCN, FN3K, FOXO3, FOXO4, FRMD3, FRMD4A, FTH1, FTL, FUNDC2, FURIN, FZD5, FZR1, GABARAP, GABARAPL2, GADD45A, GAS2L1, GATA1, GBGT1, GCAT, GCLC, GDE1, GET3, GFI1B, GFOD2, GFUS, GHITM, GID4, GID8, GLRX5, GLUL, GMPR, GNA12, GNAS, GP1BB, GPR146, GPS2, GPX1, GPX4, GRB10, GRINA, GSK3A, GSPT1, GUCD1, GUK1, GYPA, GYPB, GYPC, H1-0, H2AC25, H2AJ, HAGH, HBA1, HBA2, HBB, HBD, HBG1, HBG2, HBM, HBQ1, HDGF, HEBP1, HEMGN, HEPACAM2, HIGD1A, HK1, HMBS, HP, HPS1, HPSE, HSP90AA1, HSPB1, HTRA3, IFI27, IFIT1B, IFRD2, IFT52, IGF2, IGF2BP2, IL40, INPP5K, ISCA1, ISCU, ITGA2B, ITGB3, ITGB4, ITLN1, ITSN1, JAZF1, JTB, KANK2, KAT2B, KCNH2, KEL, KIFC3, KLC3, KLF1, KLHDC8A, KRT1, LAMTOR5, LANCL3, LGALS3, LHFPL2, LHPP, LILRA5, LMOD1, LRRC2, LRRC75A, LTF, LYL1, LZTFL1, MAF1, MAOA, MAP1LC3B, MAP2K2, MAP2K3, MAP2K7, MAP3K20, MAP4K5, MARF1, MARK3, MBNL3, MBOAT2, MCEMP1, MCOLN1, MED25, METTL9, MFN2, MFSD2B, MICAL2, MICALL2, MIIP, MIMS2, MKRN1, MMP24OS, MMP8, MOSPD1, MPC2, MPP1, MRC2, MTURN, MXD4, MXI1, MYL4, MYL6, MYL9, MZT2B, NAIP, NAPA, NBPF3, NCOA4, NDUFA2, NDUFAF3, NEDD4L, NFE2, NFIA, NFIX, NINJ2, NME4, NPL, NPRL3, NSUN3, NTAN1, NTSR1, NUCB1, NUDT1, NUDT4, NUDT4B, OAZ1, OAZ2, ODAD4, ODC1, OPTN, OR2T8, OR2W3, ORMDL3, OSBP2, OST4, PA2G4, PAGE2B, PAQR9, PBX1, PCGF5, PCSK1N, PCSK6, PCTP, PDCD10, PDE2A, PF4V1, PFDN5, PGF, PHOSPHO1, PIGC, PIGQ, PIM1, PINK1, PIP4K2A, PIP5K1B, PITHD1, PLEK2, PLVAP, PNP, PNPLA2, POC1B, POLL, POLR1D, POLR2J, POMGNT2, PPA1, PPBP, PPDPF, PPM1A, PPME1, PPOX, PPP2R5B, PPP6R1, PRDX2, PRDX5, PRDX6, PRKAR2B, PROS1, PRR5, PSMD9, PSME4, PSMF1, PTMS, PTPA, PTPRF, PTRHD1, PTTG1, R3HDM4, RAB11B, RAB13, RAB2B, RAB3IL1, RAB6A, RAB6B, RAD23A, RALBP1, RAMP3, RANBP10, RAP1GAP, RBM38, RBX1, RCOR3, RETN, RETREG2, REXO2, RGCC, RGS10, RGS6, RHAG, RHCE, RHD, RILP, RIOK3, RIPOR3, RMND5A, RNF10, RNF11, RNF123, RNF14, RNF182, RNF187, ROGDI, RPIA, RPL11, RPL21, RPL23, RPL26, RPL31, RPL41, RPL7, RPL9, RPS3A, RRAGB, RSU1, RUNDC3A, RWDD1, RXRA, S100A8, S100A9, SACK1A, SAMD14, SEC14L4, SEC62, SELENBP1, SELENOK, SELP, SERF2, SERINC2, SESN3, SFRP2, SFRP5, SGIP1, SH3BGRL, SH3BGRL3, SH3GL1, SHARPIN, SHISA4, SHISA7, SHLD1, SIAH2, SKP1, SLC14A1, SLC1A5, SLC22A23, SLC22A4, SLC25A37, SLC25A39, SLC2A1, SLC38A5, SLC43A1, SLC48A1, SLC4A1, SLC66A2, SLC6A19, SLC6A8, SLC6A9, SLC7A5, SLFN14, SLPI, SMIM1, SMIM24, SMIM5, SMOX, SNCA, SNX15, SNX3, SOX6, SPARC, SPECC1, SPTA1, SPTB, SRRD, SRSF8, SRXN1, SSBP3, ST13, ST3GAL1, ST6GALNAC4, STAU1, STK11, STMP1, STOM, STOML2, STRADB, SVBP, SWT1, TAL1, TANGO2, TAX1BP1, TBC1D22B, TBC1D25, TBC1D3C, TBCEL, TCF3, TCP11L2, TENT5C, TERF2IP, TESC, TFDP1, TFR2, TGFB1I1, TGM2, THEM5, THOC7, TIMP1, TK1, TLCD4, TLCD4-RWDD3, TLR5, TMA7, TMC5, TMCC2, TMEM14B, TMEM14C, TMEM158, TMEM183A, TMEM63B, TMEM86B, TMEM92, TMEM98, TMEM9B, TMOD1, TMPRSS9, TNS1, TNXB, TOMM7, TOP1, TPGS2, TPM1, TPT1, TRAK2, TRAPPC5, TREML1, TRIM10, TRIM58, TRIP12, TROAP, TSPAN5, TSPAN7, TSPO2, TUBB2A, TUBB4B, TUBG1, TXN, TXNRD2, UBA52, UBAC1, UBALD1, UBALD2, UBAP1, UBB, UBE2B, UBE2F, UBE2H, UBE2O, UBE2V1, UBL5, UBL7, UBXN6, UCP2, UQCR11, UQCRH, UROD, USP12, USP32, VCF1, VCF2, VSTM2L, VTI1B, VWCE, WASF2, WBP2, WDR13, WDR26, WDR45, WDTC1, WIPI2, WNK1, XG, XK, XPO7, YBX1, YBX3, YIPF2, YIPF6, YOD1, YPEL3, YPEL4, YY1AP1, ZBTB44, ZDHHC2, ZDHHC3, ZER1, ZMAT2, ZNF23, ZNF653, ZRANB1

Column: advancesADV2021005360-suppl1.xlsx-FANC-FDR_0_05_DOWN_n_165
Caption: Click here for additional data file
Genes (92): ADAM28, ADGRE3, AFF3, ASPRV1, BANK1, BATF2, BCL11A, BCL7A, BLK, BLNK, CASS4, CCR6, CD19, CD22, CD38, CD40, CD72, CD79A, CD79B, CLEC17A, CNTNAP2, COBLL1, COL4A3, COL5A3, CR2, CXCR5, DHRS9, EPHB1, ERV3-1, ETV7, FAAH, FANCA, FCER2, FCMR, FCRL1, FCRL2, FCRL5, FCRLA, GNG7, HERC5, HIP1R, HLA-C, HLA-DOA, HLA-DOB, HVCN1, IFI44L, IFI6, IFIT1, IFIT2, IFIT3, IGLL5, IQCN, JCHAIN, KCNG1, LAMA5, LARGE2, LCN10, LGALS9C, MS4A1, MX1, MZB1, NIBAN3, OAS3, OASL, OSBPL10, P2RX5, PAX5, PCDH9, PILRB, PLPP5, PNMA6A, PNOC, POU2AF1, RALGPS2, RERE, RUBCNL, SIGLEC1, SSPN, STAP1, SYNPO, TBC1D3L, TCL1A, TIGD3, TNFRSF13B, TNFRSF13C, TRAF4, TRANK1, TREML4, TSPAN13, VPREB3, ZCCHC2, ZNF860

Column: advancesADV2021005360-suppl1.xlsx-FANC-FDR_0_05_ALL_n_875
Caption: Click here for additional data file
Genes (737): ABCC3, ABCC4, ABCG2, ABLIM3, ACHE, ACKR1, ACP1, ACP5, ACSL6, ACTR10, ADAM28, ADD1, ADD2, ADGRE3, ADIPOR1, AFF3, AGBL5, AGO2, AHSP, AIDA, AK1, AKAP19, AKR1C2, AKT1S1, ALAD, ALAS2, ALDH5A1, AMFR, ANK1, ANKH, ANKRD9, ANP32B, ANXA1, ANXA3, AOC1, AP2A1, AP2B1, AP2M1, AP2S1, APOBEC2, AQP1, ARF1, ARG1, ARHGEF12, ARHGEF37, ARL4A, ASCC2, ASPRV1, ATG9A, ATOSB, ATP1B2, ATP5F1B, ATP5F1E, ATP5MG, ATP6V0C, ATP6V1D, B4GALNT3, B4GALT3, BABAM1, BAG1, BAG6, BANK1, BATF2, BBOF1, BCAM, BCL11A, BCL2L1, BCL2L13, BCL7A, BIRC2, BLK, BLNK, BLOC1S1, BLVRB, BMP2K, BNIP3L, BPGM, BPI, BRD4, BRK1, BSG, BTF3, C1orf116, C9orf40, C9orf78, CA1, CA2, CAMP, CAPN5, CARM1, CASS4, CCDC124, CCDC91, CCNDBP1, CCNI, CCR6, CCS, CD151, CD19, CD22, CD38, CD40, CD72, CD79A, CD79B, CDC16, CDC34, CDIPT, CDKL1, CDKN2D, CEACAM6, CEACAM8, CELF3, CETN2, CHID1, CHIT1, CHMP4B, CHPT1, CHST2, CISD2, CIZ1, CLEC12A, CLEC17A, CLIC2, CLK3, CLTB, CLU, CMAS, CMBL, CNIH3, CNPPD1, CNTNAP2, COBLL1, COL4A3, COL5A3, COPS2, COPS3, COX6B1, COX7C, CPEB4, CR1L, CR2, CRAT, CREB3L1, CREG1, CRISP3, CSDE1, CTNNAL1, CTSB, CTSE, CUL4A, CXCR5, CYB5A, CYB5R1, CYB5R3, CYSTM1, DAP, DCAF10, DCAF12, DCAF6, DCUN1D1, DDB1, DHRS9, DMTN, DNAJA1, DNAJA4, DNAJB2, DNAJC6, DNM1, DOHH, DPCD, DPM2, DYNLL1, DYRK3, E2F1, E2F2, E2F4, ECSIT, EGFL7, EIF1, EIF1B, EIF2AK1, EIF3J, ELL2, ELOB, ELOF1, EMC3, EMID1, ENDOD1, ENTPD5, EPB41, EPB42, EPHB1, ERFE, ERMAP, ERV3-1, ESAM, ESPN, ETV7, FAAH, FAH, FAHD1, FAM117A, FAM20A, FAM20B, FAM89B, FANCA, FAXDC2, FBXO7, FBXO9, FCER1G, FCER2, FCMR, FCRL1, FCRL2, FCRL5, FCRLA, FECH, FGFR1OP2, FHL2, FIS1, FKBP1B, FKBP8, FLACC1, FLCN, FN3K, FOXO3, FOXO4, FRMD3, FRMD4A, FTH1, FTL, FUNDC2, FURIN, FZD5, FZR1, GABARAP, GABARAPL2, GADD45A, GAS2L1, GATA1, GBGT1, GCAT, GCLC, GDE1, GET3, GFI1B, GFOD2, GFUS, GHITM, GID4, GID8, GLRX5, GLUL, GMPR, GNA12, GNAS, GNG7, GP1BB, GPR146, GPS2, GPX1, GPX4, GRB10, GRINA, GSK3A, GSPT1, GUCD1, GUK1, GYPA, GYPB, GYPC, H1-0, H2AC25, H2AJ, HAGH, HBA1, HBA2, HBB, HBD, HBG1, HBG2, HBM, HBQ1, HDGF, HEBP1, HEMGN, HEPACAM2, HERC5, HIGD1A, HIP1R, HK1, HLA-C, HLA-DOA, HLA-DOB, HMBS, HP, HPS1, HPSE, HSP90AA1, HSPB1, HTRA3, HVCN1, IFI27, IFI44L, IFI6, IFIT1, IFIT1B, IFIT2, IFIT3, IFRD2, IFT52, IGF2, IGF2BP2, IGLL5, IL40, INPP5K, IQCN, ISCA1, ISCU, ITGA2B, ITGB3, ITGB4, ITLN1, ITSN1, JAZF1, JCHAIN, JTB, KANK2, KAT2B, KCNG1, KCNH2, KEL, KIFC3, KLC3, KLF1, KLHDC8A, KRT1, LAMA5, LAMTOR5, LANCL3, LARGE2, LCN10, LGALS3, LGALS9C, LHFPL2, LHPP, LILRA5, LMOD1, LRRC2, LRRC75A, LTF, LYL1, LZTFL1, MAF1, MAOA, MAP1LC3B, MAP2K2, MAP2K3, MAP2K7, MAP3K20, MAP4K5, MARF1, MARK3, MBNL3, MBOAT2, MCEMP1, MCOLN1, MED25, METTL9, MFN2, MFSD2B, MICAL2, MICALL2, MIIP, MIMS2, MKRN1, MMP24OS, MMP8, MOSPD1, MPC2, MPP1, MRC2, MS4A1, MTURN, MX1, MXD4, MXI1, MYL4, MYL6, MYL9, MZB1, MZT2B, NAIP, NAPA, NBPF3, NCOA4, NDUFA2, NDUFAF3, NEDD4L, NFE2, NFIA, NFIX, NIBAN3, NINJ2, NME4, NPL, NPRL3, NSUN3, NTAN1, NTSR1, NUCB1, NUDT1, NUDT4, NUDT4B, OAS3, OASL, OAZ1, OAZ2, ODAD4, ODC1, OPTN, OR2T8, OR2W3, ORMDL3, OSBP2, OSBPL10, OST4, P2RX5, PA2G4, PAGE2B, PAQR9, PAX5, PBX1, PCDH9, PCGF5, PCSK1N, PCSK6, PCTP, PDCD10, PDE2A, PF4V1, PFDN5, PGF, PHOSPHO1, PIGC, PIGQ, PILRB, PIM1, PINK1, PIP4K2A, PIP5K1B, PITHD1, PLEK2, PLPP5, PLVAP, PNMA6A, PNOC, PNP, PNPLA2, POC1B, POLL, POLR1D, POLR2J, POMGNT2, POU2AF1, PPA1, PPBP, PPDPF, PPM1A, PPME1, PPOX, PPP2R5B, PPP6R1, PRDX2, PRDX5, PRDX6, PRKAR2B, PROS1, PRR5, PSMD9, PSME4, PSMF1, PTMS, PTPA, PTPRF, PTRHD1, PTTG1, R3HDM4, RAB11B, RAB13, RAB2B, RAB3IL1, RAB6A, RAB6B, RAD23A, RALBP1, RALGPS2, RAMP3, RANBP10, RAP1GAP, RBM38, RBX1, RCOR3, RERE, RETN, RETREG2, REXO2, RGCC, RGS10, RGS6, RHAG, RHCE, RHD, RILP, RIOK3, RIPOR3, RMND5A, RNF10, RNF11, RNF123, RNF14, RNF182, RNF187, ROGDI, RPIA, RPL11, RPL21, RPL23, RPL26, RPL31, RPL41, RPL7, RPL9, RPS3A, RRAGB, RSU1, RUBCNL, RUNDC3A, RWDD1, RXRA, S100A8, S100A9, SACK1A, SAMD14, SEC14L4, SEC62, SELENBP1, SELENOK, SELP, SERF2, SERINC2, SESN3, SFRP2, SFRP5, SGIP1, SH3BGRL, SH3BGRL3, SH3GL1, SHARPIN, SHISA4, SHISA7, SHLD1, SIAH2, SIGLEC1, SKP1, SLC14A1, SLC1A5, SLC22A23, SLC22A4, SLC25A37, SLC25A39, SLC2A1, SLC38A5, SLC43A1, SLC48A1, SLC4A1, SLC66A2, SLC6A19, SLC6A8, SLC6A9, SLC7A5, SLFN14, SLPI, SMIM1, SMIM24, SMIM5, SMOX, SNCA, SNX15, SNX3, SOX6, SPARC, SPECC1, SPTA1, SPTB, SRRD, SRSF8, SRXN1, SSBP3, SSPN, ST13, ST3GAL1, ST6GALNAC4, STAP1, STAU1, STK11, STMP1, STOM, STOML2, STRADB, SVBP, SWT1, SYNPO, TAL1, TANGO2, TAX1BP1, TBC1D22B, TBC1D25, TBC1D3C, TBC1D3L, TBCEL, TCF3, TCL1A, TCP11L2, TENT5C, TERF2IP, TESC, TFDP1, TFR2, TGFB1I1, TGM2, THEM5, THOC7, TIGD3, TIMP1, TK1, TLCD4, TLCD4-RWDD3, TLR5, TMA7, TMC5, TMCC2, TMEM14B, TMEM14C, TMEM158, TMEM183A, TMEM63B, TMEM86B, TMEM92, TMEM98, TMEM9B, TMOD1, TMPRSS9, TNFRSF13B, TNFRSF13C, TNS1, TNXB, TOMM7, TOP1, TPGS2, TPM1, TPT1, TRAF4, TRAK2, TRANK1, TRAPPC5, TREML1, TREML4, TRIM10, TRIM58, TRIP12, TROAP, TSPAN13, TSPAN5, TSPAN7, TSPO2, TUBB2A, TUBB4B, TUBG1, TXN, TXNRD2, UBA52, UBAC1, UBALD1, UBALD2, UBAP1, UBB, UBE2B, UBE2F, UBE2H, UBE2O, UBE2V1, UBL5, UBL7, UBXN6, UCP2, UQCR11, UQCRH, UROD, USP12, USP32, VCF1, VCF2, VPREB3, VSTM2L, VTI1B, VWCE, WASF2, WBP2, WDR13, WDR26, WDR45, WDTC1, WIPI2, WNK1, XG, XK, XPO7, YBX1, YBX3, YIPF2, YIPF6, YOD1, YPEL3, YPEL4, YY1AP1, ZBTB44, ZCCHC2, ZDHHC2, ZDHHC3, ZER1, ZMAT2, ZNF23, ZNF653, ZNF860, ZRANB1

Column: advancesADV2021005360-suppl1.xlsx-DKC1-FDR_0_05_UP_n_259
Caption: Click here for additional data file
Genes (210): ACAT1, ANXA1, ASPM, ATP5F1C, ATP5ME, ATP5MG, ATP5MJ, ATP5MK, ATP5PB, ATP5PF, ATP5PO, BCL2A1, BIRC5, CCDC167, CCNB1, CCNB2, CCNE2, CCT2, CD3D, CD52, CD70, CDC20, CDCA5, CDCA7, CDKN3, CENPF, CEP55, CKS1B, CKS2, COMMD3, COMMD6, COMMD8, COPS4, COQ5, COX6A1, COX6C, COX7A2, COX7B, COX7C, COXFA4, CSTA, DBI, DLGAP5, DPY30, EAF2, EEF1B2, EEF1E1, ERH, FABP5, GADD45GIP1, GIMAP7, GINS2, GLDC, GPR171, GZMA, HAT1, HAUS1, HIKESHI, HINT1, HMGB2, HMMR, HP, HSP90AA1, HSPE1, IAH1, IFI27L2, IFNG, IGLL5, JCHAIN, KIF11, KIF4A, KLRK1, LSM1, LSM3, LSM7, MDH1, MKI67, MRPL1, MRPL13, MRPL14, MRPL22, MRPL27, MRPL3, MRPL36, MRPL40, MRPL47, MRPS22, MYBL2, MYL6, MZB1, MZT2B, NAA38, NCAPG, NDUFA1, NDUFA2, NDUFA6, NDUFAF8, NDUFB2, NDUFB3, NDUFS3, NDUFS4, NDUFS5, NFXL1, NME1, NPDC1, NPTX1, NSMCE2, NTAN1, NUSAP1, OSTC, PARK7, PCLAF, PFDN4, PFDN5, PHF5A, PHLDA3, PLAAT2, POLE4, POLR2K, PPA1, PPIA, PSMA2, PSMA6, PSMC2, PTRHD1, RAN, RBX1, RETN, RIOK2, ROMO1, RPL11, RPL17, RPL17-C18orf32, RPL21, RPL23, RPL24, RPL26, RPL26L1, RPL27, RPL27A, RPL31, RPL34, RPL35, RPL35A, RPL36A, RPL39, RPL41, RPL6, RPL7, RPL9, RPS10, RPS15A, RPS17, RPS18, RPS21, RPS24, RPS27, RPS27A, RPS27L, RPS29, RPS3A, RPS7, RPS9, RRM2, RSL24D1, RWDD1, S100A8, SARNP, SEC11C, SELENOK, SERF2, SERPINB10, SF3B6, SH2D1A, SMIM30, SNRPD2, SNRPE, SNRPF, SNRPG, SRP14, SS18L2, STX8, SUB1, TACSTD2, TIMM8B, TK1, TMA7, TMCO1, TMEM126A, TMEM256, TNFRSF17, TOMM5, TOMM6, TOMM7, TOP2A, TPT1, TPX2, TXN, TXNDC17, TXNDC5, TXNDC9, TYMS, UBL5, UQCR11, UQCRB, UQCRH, UQCRQ, VENTX, ZCCHC17, ZWINT

Column: advancesADV2021005360-suppl1.xlsx-DKC1-FDR_0_05_DOWN_n_165
Caption: Click here for additional data file
Genes (141): ABCA1, ABO, ACRBP, ACTN1, ADAM12, ALOX12, ALPK1, ANKRD33B, AOC1, ARHGAP25, ARHGAP26, ARL17A, ARL17B, ASAP1, ATOH8, BEND2, BEX3, BMP6, C10orf105, C4BPA, CASS4, CAVIN2, CLDN5, CLEC18A, CLEC1B, CLU, CMTM5, COL5A3, CREBBP, CSF2RB, CTDSPL, CTTN, CXCR1, CXCR2, DIP2B, DOCK8, EHD3, EIF2S3B, ELOVL7, EPHB1, ESAM, F13A1, FCGR2A, FFAR2, FHL1, FRY, FSTL1, GAB2, GATA2, GFI1B, GNAZ, GNG11, GP1BA, GP1BB, GP6, GP9, HDC, HIVEP2, HKDC1, IL1RN, IRAG1, ITGA2B, ITGB3, ITGB5, JUP, KAT6A, KCNJ15, KDM6B, KRT23, LILRB3, LRG1, LTBP1, LY6G6F, LYN, MAML2, MAP1A, MED13L, MMD, MPIG6B, MS4A2, MT-ND1, MT-ND2, MT-ND6, MX2, MXD1, MYLK, N4BP1, NCOA1, NEO1, NFIL3, NIBAN1, NRGN, NUAK2, NUMB, ORAI2, PCSK6, PDE5A, PF4, PFKFB3, PGRMC1, PHLPP1, PLB1, PRKAR2B, PTAFR, PTCRA, PTGS1, RAB11FIP1, RFPL4A, RIPOR2, RNF24, SEC14L1, SELP, SEMA4D, SH3BGRL2, SH3TC2, SHISA4, SIK1, SLC22A4, SLC7A8, SMAP2, SPARC, SPOCD1, SSH2, SUSD6, SVIL, TECPR2, THNSL2, TLE3, TMCC1, TMEM154, TMEM40, TNRC6B, TREML1, TSPAN9, TUBA8, TUBB1, VIL1, VWF, XPO6, ZFP36L1, ZNF185

Column: advancesADV2021005360-suppl1.xlsx-DKC1-FDR_0_05_ALL_n_424
Caption: Click here for additional data file
Genes (351): ABCA1, ABO, ACAT1, ACRBP, ACTN1, ADAM12, ALOX12, ALPK1, ANKRD33B, ANXA1, AOC1, ARHGAP25, ARHGAP26, ARL17A, ARL17B, ASAP1, ASPM, ATOH8, ATP5F1C, ATP5ME, ATP5MG, ATP5MJ, ATP5MK, ATP5PB, ATP5PF, ATP5PO, BCL2A1, BEND2, BEX3, BIRC5, BMP6, C10orf105, C4BPA, CASS4, CAVIN2, CCDC167, CCNB1, CCNB2, CCNE2, CCT2, CD3D, CD52, CD70, CDC20, CDCA5, CDCA7, CDKN3, CENPF, CEP55, CKS1B, CKS2, CLDN5, CLEC18A, CLEC1B, CLU, CMTM5, COL5A3, COMMD3, COMMD6, COMMD8, COPS4, COQ5, COX6A1, COX6C, COX7A2, COX7B, COX7C, COXFA4, CREBBP, CSF2RB, CSTA, CTDSPL, CTTN, CXCR1, CXCR2, DBI, DIP2B, DLGAP5, DOCK8, DPY30, EAF2, EEF1B2, EEF1E1, EHD3, EIF2S3B, ELOVL7, EPHB1, ERH, ESAM, F13A1, FABP5, FCGR2A, FFAR2, FHL1, FRY, FSTL1, GAB2, GADD45GIP1, GATA2, GFI1B, GIMAP7, GINS2, GLDC, GNAZ, GNG11, GP1BA, GP1BB, GP6, GP9, GPR171, GZMA, HAT1, HAUS1, HDC, HIKESHI, HINT1, HIVEP2, HKDC1, HMGB2, HMMR, HP, HSP90AA1, HSPE1, IAH1, IFI27L2, IFNG, IGLL5, IL1RN, IRAG1, ITGA2B, ITGB3, ITGB5, JCHAIN, JUP, KAT6A, KCNJ15, KDM6B, KIF11, KIF4A, KLRK1, KRT23, LILRB3, LRG1, LSM1, LSM3, LSM7, LTBP1, LY6G6F, LYN, MAML2, MAP1A, MDH1, MED13L, MKI67, MMD, MPIG6B, MRPL1, MRPL13, MRPL14, MRPL22, MRPL27, MRPL3, MRPL36, MRPL40, MRPL47, MRPS22, MS4A2, MT-ND1, MT-ND2, MT-ND6, MX2, MXD1, MYBL2, MYL6, MYLK, MZB1, MZT2B, N4BP1, NAA38, NCAPG, NCOA1, NDUFA1, NDUFA2, NDUFA6, NDUFAF8, NDUFB2, NDUFB3, NDUFS3, NDUFS4, NDUFS5, NEO1, NFIL3, NFXL1, NIBAN1, NME1, NPDC1, NPTX1, NRGN, NSMCE2, NTAN1, NUAK2, NUMB, NUSAP1, ORAI2, OSTC, PARK7, PCLAF, PCSK6, PDE5A, PF4, PFDN4, PFDN5, PFKFB3, PGRMC1, PHF5A, PHLDA3, PHLPP1, PLAAT2, PLB1, POLE4, POLR2K, PPA1, PPIA, PRKAR2B, PSMA2, PSMA6, PSMC2, PTAFR, PTCRA, PTGS1, PTRHD1, RAB11FIP1, RAN, RBX1, RETN, RFPL4A, RIOK2, RIPOR2, RNF24, ROMO1, RPL11, RPL17, RPL17-C18orf32, RPL21, RPL23, RPL24, RPL26, RPL26L1, RPL27, RPL27A, RPL31, RPL34, RPL35, RPL35A, RPL36A, RPL39, RPL41, RPL6, RPL7, RPL9, RPS10, RPS15A, RPS17, RPS18, RPS21, RPS24, RPS27, RPS27A, RPS27L, RPS29, RPS3A, RPS7, RPS9, RRM2, RSL24D1, RWDD1, S100A8, SARNP, SEC11C, SEC14L1, SELENOK, SELP, SEMA4D, SERF2, SERPINB10, SF3B6, SH2D1A, SH3BGRL2, SH3TC2, SHISA4, SIK1, SLC22A4, SLC7A8, SMAP2, SMIM30, SNRPD2, SNRPE, SNRPF, SNRPG, SPARC, SPOCD1, SRP14, SS18L2, SSH2, STX8, SUB1, SUSD6, SVIL, TACSTD2, TECPR2, THNSL2, TIMM8B, TK1, TLE3, TMA7, TMCC1, TMCO1, TMEM126A, TMEM154, TMEM256, TMEM40, TNFRSF17, TNRC6B, TOMM5, TOMM6, TOMM7, TOP2A, TPT1, TPX2, TREML1, TSPAN9, TUBA8, TUBB1, TXN, TXNDC17, TXNDC5, TXNDC9, TYMS, UBL5, UQCR11, UQCRB, UQCRH, UQCRQ, VENTX, VIL1, VWF, XPO6, ZCCHC17, ZFP36L1, ZNF185, ZWINT

Column: advancesADV2021005360-suppl1.xlsx-SBDS-FDR_0_05_UP_n_334
Caption: Click here for additional data file
Genes (304): ABCA1, ABHD13, ACHE, ACTR10, ADIPOR1, AHSP, AKR1C3, ALPL, ANXA1, ANXA3, ARG1, ARRDC4, ASGR2, ASNSD1, ASPH, ATP5F1C, ATP5F1E, ATP5ME, ATP5MG, ATP5MJ, ATP5MK, ATP5PO, ATP6V1G1, B2M, BABAM1, BAG1, BCL2A1, BCL2L1, BIRC2, BLOC1S1, BLVRB, BMX, BNIP3L, BPGM, BSG, C4A, C9orf78, CA1, CACNA1E, CAPZA1, CAPZA2, CBX3, CCZ1B, CD177, CD55, CDC34, CEBPZ, CHMP5, CHPT1, CISD2, CLEC4A, CLEC4D, CNEP1R1, CNIH4, COMMD8, COPS2, COX6C, COX7A2, COX7C, COXFA4, CPEB4, CRADD, CREG1, CSTA, CTNNAL1, CUTC, CYSTM1, DACH1, DBI, DCAF12, DCP2, DCUN1D1, DMTN, DNAJA1, DNAJC25-GNG10, DPM1, DPM2, DPY30, DSC2, ECHDC1, EID1, ELL2, ELOB, ENTPD1, EPB42, EXOC6, FAU, FBXO7, FBXO9, FCAR, FCGR1A, FECH, FGFR1OP2, FIS1, FKBP5, FUNDC2, FUT7, GALNT14, GCA, GFUS, GLRX, GLRX5, GMPR, GNG10, GPR146, GPR160, GPR27, GRINA, GSKIP, GYG1, H2AJ, HAT1, HBB, HBQ1, HEBP2, HEMGN, HIGD1A, HMGB1, HMGB2, HP, HPSE, HSP90AA1, IFI27, IFIT1B, IFNGR1, IFRD1, IL18R1, IPMK, ISCA1, JAK2, KAT2B, KAZN, KEL, KIF5B, KLC3, KLF1, KLHL2, KRCC1, KREMEN1, LAMTOR3, LAMTOR5, LGALS3, LILRA5, LIN7A, LMNB1, LMOD1, LPAR6, LYSMD3, LYZ, MAP2K6, MAPK14, MBOAT2, MCEMP1, METTL9, MIIP, MKKS, MKRN1, MMEL1, MOSPD2, MS4A4A, MS4A6A, MTHFS, MXI1, MYL6, NAIP, NAMPT, NDUFB3, NDUFS4, NFIX, NMD3, OAT, OAZ1, OSBP2, OSBPL1A, OSM, OTULINL, PCMT1, PCSK1N, PDCD10, PFKFB3, PHF5A, PHLDA3, PLAC8, PLEK2, PLSCR1, PNPLA8, PNRC2, PPM1A, PPP1CB, PPP4R2, PRDX2, PRDX6, PROK2, PRUNE2, PSMA4, PSMA6, PSMC6, PTEN, RAB18, RAB3IL1, RAP1B, RAP1GAP, RBM38, RBX1, RETN, RGL4, RGS10, RGS18, RHOT1, RNF10, RNF11, RNF182, RPL11, RPL17, RPL21, RPL23, RPL26, RPL31, RPL34, RPL36A, RPL39, RPL41, RPL7, RPL9, RPS15A, RPS17, RPS27, RPS3A, RPS7, RSL24D1, S100A12, S100A6, S100A8, S100A9, SAMSN1, SCOC, SEC62, SELENBP1, SELENOK, SERF2, SESN3, SH3PXD2B, SIAH2, SLC22A16, SLC25A24, SLC25A37, SLC25A39, SLC30A1, SLC51A, SLC71A2, SLPI, SNCA, SNX3, SNX4, SRP14, SRP9, ST6GALNAC4, STMP1, SUB1, SYN2, TAF9, TAX1BP1, TESC, TFDP1, TFEC, TGFA, TIMM8B, TLCD4, TLR5, TMA7, TMCC2, TMEM158, TMEM167A, TMEM272, TMEM86B, TMOD1, TMX1, TNFSF12-TNFSF13, TNFSF13B, TOMM7, TPGS2, TPT1, TSPO, TXN, UBB, UBE2E1, UGCG, UPP1, UQCR11, UQCRB, VAPA, VBP1, VCF1, VNN1, XK, XRCC4, YOD1, ZC3H15, ZCCHC10, ZDHHC17, ZDHHC19, ZDHHC20, ZMAT2, ZNF438

Column: advancesADV2021005360-suppl1.xlsx-SBDS-FDR_0_05_DOWN_n_118
Caption: Click here for additional data file
Genes (98): ADGRE3, ALDH1A1, ALOX12, ALOX15, AOC2, AOC3, APOL1, ASF1B, ATG2A, ATP1A3, BLK, C10orf105, C5AR2, CARNS1, CASS4, CCDC9B, CCR3, CD180, CHI3L1, CLC, CLSTN1, CXCR2, CXCR3, CYP4F12, DDX24, DPEP2, DPEP3, DSP, ENTPD2, ERAP2, ERV3-1, ESYT1, FCRL5, FOXP3, GOLGA2, HNRNPUL2, HSH2D, IFIT2, IKZF3, IL2RB, IL5RA, ITGA2B, ITGB3, ITGB5, KIF19, LAG3, LGALSL, LPIN2, LY6G5B, MAP1LC3A, MPIG6B, MT-ND5, NIBAN3, NUAK2, OLIG1, OLIG2, PACS1, PAX5, PBXIP1, PDPR, PILRB, PLEKHG3, PNMA6A, PNPLA7, POU2F1, PRDM1, PRPF8, PRRC2C, PRSS33, PTGDR2, RBM6, RCN3, RERE, RTN1, RTP5, RYR1, SEC14L1, SEC16A, SIGLEC8, SLC29A1, SMARCC2, SMPD3, SP140, SPARC, SPEN, SPOCD1, SPTAN1, THBS1, TIGD3, TMEM63C, TNFRSF13C, TP53INP2, TRANK1, TRAPPC9, U2AF1, VPS53, VWF, ZNFX1

Column: advancesADV2021005360-suppl1.xlsx-SBDS-FDR_0_05_ALL_n_452
Caption: Click here for additional data file
Genes (402): ABCA1, ABHD13, ACHE, ACTR10, ADGRE3, ADIPOR1, AHSP, AKR1C3, ALDH1A1, ALOX12, ALOX15, ALPL, ANXA1, ANXA3, AOC2, AOC3, APOL1, ARG1, ARRDC4, ASF1B, ASGR2, ASNSD1, ASPH, ATG2A, ATP1A3, ATP5F1C, ATP5F1E, ATP5ME, ATP5MG, ATP5MJ, ATP5MK, ATP5PO, ATP6V1G1, B2M, BABAM1, BAG1, BCL2A1, BCL2L1, BIRC2, BLK, BLOC1S1, BLVRB, BMX, BNIP3L, BPGM, BSG, C10orf105, C4A, C5AR2, C9orf78, CA1, CACNA1E, CAPZA1, CAPZA2, CARNS1, CASS4, CBX3, CCDC9B, CCR3, CCZ1B, CD177, CD180, CD55, CDC34, CEBPZ, CHI3L1, CHMP5, CHPT1, CISD2, CLC, CLEC4A, CLEC4D, CLSTN1, CNEP1R1, CNIH4, COMMD8, COPS2, COX6C, COX7A2, COX7C, COXFA4, CPEB4, CRADD, CREG1, CSTA, CTNNAL1, CUTC, CXCR2, CXCR3, CYP4F12, CYSTM1, DACH1, DBI, DCAF12, DCP2, DCUN1D1, DDX24, DMTN, DNAJA1, DNAJC25-GNG10, DPEP2, DPEP3, DPM1, DPM2, DPY30, DSC2, DSP, ECHDC1, EID1, ELL2, ELOB, ENTPD1, ENTPD2, EPB42, ERAP2, ERV3-1, ESYT1, EXOC6, FAU, FBXO7, FBXO9, FCAR, FCGR1A, FCRL5, FECH, FGFR1OP2, FIS1, FKBP5, FOXP3, FUNDC2, FUT7, GALNT14, GCA, GFUS, GLRX, GLRX5, GMPR, GNG10, GOLGA2, GPR146, GPR160, GPR27, GRINA, GSKIP, GYG1, H2AJ, HAT1, HBB, HBQ1, HEBP2, HEMGN, HIGD1A, HMGB1, HMGB2, HNRNPUL2, HP, HPSE, HSH2D, HSP90AA1, IFI27, IFIT1B, IFIT2, IFNGR1, IFRD1, IKZF3, IL18R1, IL2RB, IL5RA, IPMK, ISCA1, ITGA2B, ITGB3, ITGB5, JAK2, KAT2B, KAZN, KEL, KIF19, KIF5B, KLC3, KLF1, KLHL2, KRCC1, KREMEN1, LAG3, LAMTOR3, LAMTOR5, LGALS3, LGALSL, LILRA5, LIN7A, LMNB1, LMOD1, LPAR6, LPIN2, LY6G5B, LYSMD3, LYZ, MAP1LC3A, MAP2K6, MAPK14, MBOAT2, MCEMP1, METTL9, MIIP, MKKS, MKRN1, MMEL1, MOSPD2, MPIG6B, MS4A4A, MS4A6A, MT-ND5, MTHFS, MXI1, MYL6, NAIP, NAMPT, NDUFB3, NDUFS4, NFIX, NIBAN3, NMD3, NUAK2, OAT, OAZ1, OLIG1, OLIG2, OSBP2, OSBPL1A, OSM, OTULINL, PACS1, PAX5, PBXIP1, PCMT1, PCSK1N, PDCD10, PDPR, PFKFB3, PHF5A, PHLDA3, PILRB, PLAC8, PLEK2, PLEKHG3, PLSCR1, PNMA6A, PNPLA7, PNPLA8, PNRC2, POU2F1, PPM1A, PPP1CB, PPP4R2, PRDM1, PRDX2, PRDX6, PROK2, PRPF8, PRRC2C, PRSS33, PRUNE2, PSMA4, PSMA6, PSMC6, PTEN, PTGDR2, RAB18, RAB3IL1, RAP1B, RAP1GAP, RBM38, RBM6, RBX1, RCN3, RERE, RETN, RGL4, RGS10, RGS18, RHOT1, RNF10, RNF11, RNF182, RPL11, RPL17, RPL21, RPL23, RPL26, RPL31, RPL34, RPL36A, RPL39, RPL41, RPL7, RPL9, RPS15A, RPS17, RPS27, RPS3A, RPS7, RSL24D1, RTN1, RTP5, RYR1, S100A12, S100A6, S100A8, S100A9, SAMSN1, SCOC, SEC14L1, SEC16A, SEC62, SELENBP1, SELENOK, SERF2, SESN3, SH3PXD2B, SIAH2, SIGLEC8, SLC22A16, SLC25A24, SLC25A37, SLC25A39, SLC29A1, SLC30A1, SLC51A, SLC71A2, SLPI, SMARCC2, SMPD3, SNCA, SNX3, SNX4, SP140, SPARC, SPEN, SPOCD1, SPTAN1, SRP14, SRP9, ST6GALNAC4, STMP1, SUB1, SYN2, TAF9, TAX1BP1, TESC, TFDP1, TFEC, TGFA, THBS1, TIGD3, TIMM8B, TLCD4, TLR5, TMA7, TMCC2, TMEM158, TMEM167A, TMEM272, TMEM63C, TMEM86B, TMOD1, TMX1, TNFRSF13C, TNFSF12-TNFSF13, TNFSF13B, TOMM7, TP53INP2, TPGS2, TPT1, TRANK1, TRAPPC9, TSPO, TXN, U2AF1, UBB, UBE2E1, UGCG, UPP1, UQCR11, UQCRB, VAPA, VBP1, VCF1, VNN1, VPS53, VWF, XK, XRCC4, YOD1, ZC3H15, ZCCHC10, ZDHHC17, ZDHHC19, ZDHHC20, ZMAT2, ZNF438, ZNFX1
